Paper: PMC11329685
Source: Rummagene, which extracts columns of genes from supplementary tables. Genes are given as human symbols even where the study used another organism, and not in the table's order.

Column: 44318_2024_153_MOESM2_ESM.xlsx-Sheet1-CRISPR_Screening_targets; 44318_2024_153_MOESM2_ESM.xlsx-Sheet2-Gene; 44318_2024_153_MOESM2_ESM.xlsx-Sheet3-Gene; 44318_2024_153_MOESM2_ESM.xlsx-Sheet4-Gene; 44318_2024_153_MOESM2_ESM.xlsx-Sheet5-id; and 1 more
Genes (407): A1CF, AARS1, ADAR, ADARB1, ADAT2, ADI1, ADO, AHCY, AHCYL1, AHCYL2, ALG9, ALKBH1, ALKBH2, ALKBH3, ALKBH4, ALKBH5, ALKBH6, ALKBH7, ALKBH8, AMD1, AMT, ANTKMT, APOBEC1, APOBEC2, AQR, AS3MT, ASH1L, ASH2L, ASMT, ASPH, ASPHD1, ASPHD2, ASXL1, ATPSCKMT, BBOX1, BCDIN3D, BCO2, BHMT, BMS1, BUD23, CARM1, CARNMT1, CDK5RAP1, CDKAL1, CDO1, CFAP91, CIAPIN1, CMSS1, CMTR1, CMTR2, CNBP, COLGALT1, COMT, COMTD1, COQ3, COQ5, CPSF6, CSKMT, CTU1, CTU2, DAP3, DDX1, DDX10, DDX17, DDX18, DDX21, DDX23, DDX24, DDX27, DDX28, DDX31, DDX39A, DDX3X, DDX41, DDX42, DDX46, DDX47, DDX49, DDX50, DDX51, DDX54, DDX56, DDX6, DHX15, DHX29, DHX30, DHX33, DHX34, DHX36, DHX57, DHX8, DHX9, DIMT1, DKC1, DMAP1, DNAJB11, DNMT1, DNMT3A, DNMT3B, DNMT3L, DOT1L, DPH5, DUS1L, DUS2, DUS3L, DUS4L, DYNC1H1, ECE2, EEF1A1, EEF1AKMT1, EEF1AKMT2, EEF1AKMT3, EEF2, EFTUD2, EGLN1, EGLN2, EGLN3, EHMT1, EHMT2, EIF4A1, EIF4A2, EIF4A3, EIF5B, ELP3, EMG1, ERAL1, ETFBKMT, ETHE1, EZH1, EZH2, FAM86B1, FASN, FBL, FBXL19, FDXACB1, FMR1, FTO, FTSJ1, FTSJ3, FUBP3, FXR1, FXR2, GAMT, GAR1, GLO1, GLOD4, GLOD5, GNL2, GNL3, GNL3L, GNMT, GSPT1, GSTCD, GTPBP3, GTPBP4, HAAO, HELZ, HELZ2, HEMK1, HEMK2, HENMT1, HGD, HIF1AN, HNMT, HNRNPF, HNRNPH1, HNRNPH2, HNRNPU, HNRNPUL1, HNRNPUL2, HPD, HPDL, HR, HSPBAP1, ICMT, IDO1, IDO2, IGF2BP3, INMT, JARID2, JMJD1C, JMJD4, JMJD6, JMJD7, JMJD8, KDM1A, KDM1B, KDM2A, KDM2B, KDM3A, KDM3B, KDM4A, KHSRP, KMT5A, KMT5B, KMT5C, LCMT1, LCMT2, LRTOMT, MCEE, MDFIC, MEMO1, MEPCE, METTL1, METTL13, METTL14, METTL15, METTL16, METTL17, METTL18, METTL21A, METTL21C, METTL22, METTL23, METTL24, METTL25, METTL25B, METTL26, METTL27, METTL2A, METTL2B, METTL3, METTL4, METTL5, METTL6, METTL8, METTL9, MGMT, MOCS3, MOV10, MRM2, MRM3, MTFMT, MTO1, MTR, MTREX, MTRR, NAF1, NAT10, NDUFAF5, NDUFAF7, NHP2, NNMT, NOA1, NOP2, NOP56, NOP58, NSD1, NSUN2, NSUN3, NSUN4, NSUN5, NSUN6, NSUN7, NTMT1, NTMT2, NUDT16, NUDT16L1, NUDT21, OSGEP, OSGEPL1, P4HA2, P4HA3, P4HB, P4HTM, PADI1, PADI2, PADI3, PADI4, PARN, PCMT1, PCMTD1, PCMTD2, PEMT, PHF1, PHF2, PHF8, PHYH, PHYHD1, PLA2G4B, PLOD1, PLOD2, PLOD3, PNMT, PRDM1, PRDM11, PRDM12, PRDM13, PRDM14, PRDM15, PRDM2, PRDM4, PRDM5, PRDM6, PRDM9, PRMT1, PRMT2, PRMT3, PRMT5, PRMT6, PRMT7, PRMT8, PRMT9, PTGS1, PTGS2, PUS1, PUS10, PUS3, PUS7L, PUSL1, QTRT1, QTRT2, RAN, RBBP6, RIOX2, RNMT, RPE65, RPUSD1, RPUSD2, RPUSD3, RPUSD4, RRP8, RSAD1, RSAD2, SAMTOR, SETD1A, SETD1B, SETD2, SETD3, SETD4, SETD5, SETD6, SETD7, SETDB1, SETDB2, SF3B4, SHMT1, SHMT2, SLC15A2, SLC4A2, SLC6A11, SMS, SMYD1, SMYD2, SMYD3, SMYD4, SMYD5, SPOUT1, SRM, SUPV3L1, SUV39H1, SUV39H2, TANC1, TANC2, TARBP1, TARDBP, TDO2, TET1, TET2, TET3, TFB1M, TFB2M, TGS1, THG1L, THOC1, THUMPD2, THUMPD3, TMLHE, TMT1A, TMT1B, TPMT, TRDMT1, TRMT1, TRMT10A, TRMT10B, TRMT10C, TRMT11, TRMT112, TRMT13, TRMT1L, TRMT2A, TRMT2B, TRMT44, TRMT5, TRMT6, TRMT61A, TRMT9B, TRMU, TRUB1, TRUB2, TYMS, TYW2, TYW5, UPF1, UTY, VCPKMT, WDR4, WTAP, XRN1, YTHDC1, YTHDC2, YTHDF1, YTHDF2, YTHDF3, ZCCHC4, ZCCHC8, ZNFX1

Column: 44318_2024_153_MOESM2_ESM.xlsx-Sheet7-id
Genes (50): AHCY, ALKBH6, APOBEC1, ASH2L, BCDIN3D, CFAP91, COMTD1, DDX1, DDX21, DDX23, DDX51, DDX54, DDX6, EEF2, EFTUD2, EGLN2, EMG1, ETFBKMT, FAM86B1, FASN, FBL, FUBP3, GTPBP4, HAAO, HR, JMJD8, KDM3A, MEPCE, METTL23, METTL27, METTL2B, NOP2, NSUN5, NTMT1, PHF2, PRDM12, PRMT1, PRMT5, PRMT7, PTGS1, QTRT2, SETD1B, SETD5, SHMT2, SMYD1, SMYD5, THUMPD2, TMT1B, TRUB2, VCPKMT

Column: 44318_2024_153_MOESM2_ESM.xlsx-Sheet8-id
Genes (50): ADAR, ADARB1, ALG9, ALKBH5, AMD1, APOBEC2, CDKAL1, CMTR2, DDX3X, DDX42, DHX15, DHX36, DNMT3L, DYNC1H1, FXR2, GLO1, GNL3L, HENMT1, HNMT, JMJD6, KDM1A, KDM3B, METTL14, METTL18, METTL5, MGMT, MOV10, MTO1, NNMT, NSD1, NSUN4, NUDT21, PRDM1, PRDM5, RAN, RPE65, RRP8, SETD2, SHMT1, SMYD3, THOC1, TMLHE, TRDMT1, TRMT11, TRMT2B, TRMT5, TYMS, UTY, WTAP, YTHDC1

Column: 44318_2024_153_MOESM5_ESM.xlsx-Sheet1-Gene
Genes (8): ASH2L, ATR, BIRC6, GAPDH, HPRT1, SETX, TP53, YTHDC1

Column: 44318_2024_153_MOESM5_ESM.xlsx-Sheet3-Gene
Genes (7): ASH2L, ATR, BIRC6, METTL3, SETX, TP53, YTHDC1

Column: 44318_2024_153_MOESM12_ESM.pdf-1-ASH2L
Genes (5): APOBEC2, CMTR1, MEPCE, METTL2B, YTHDC1
